Paper: PMC9721428
Gene lists read by software from the paper's tables and supplementary files (Rummagene). Names were converted to human gene symbols, whatever the organism studied; row order is not kept.

Column: mmc5.xlsx-Sheet1-Unnamed_1
Caption: Supplementary data 5Target gene list of Reference, Delta and Omicron
Genes (1492): AAK1, ABCA6, ABCC1, ABCC9, ABCE1, ABHD18, ABHD5, ACAP2, ACBD5, ACKR2, ACKR3, ACSL1, ACSL3, ACSL4, ACSL6, ACTC1, ACVR1, ACVR2B, ADAMTS1, ADAMTS5, ADAMTSL1, ADAMTSL3, ADCY9, ADCYAP1, ADGRG2, ADGRG6, ADH7, ADIPOQ, ADK, ADPGK, AFF4, AGFG1, AGO3, AGPAT5, AHCTF1, AHI1, AHR, AJAP1, AKAP10, AKAP6, AKIRIN1, AKR1D1, AKT3, ALCAM, ALG10B, ALKBH5, AMER2, AMOT, AMPH, ANKRD1, ANKRD17, ANKRD50, ANKS1B, ANOS1, AP1S3, AP3M1, AP4E1, APBA1, APCDD1, APLP2, APOLD1, APP, AQP4, ARAF, ARB2A, ARF4, ARFGEF1, ARGFX, ARHGAP28, ARHGEF11, ARHGEF12, ARID1A, ARID1B, ARID4B, ARK2N, ARL4A, ARL8B, ARTN, ASB5, ASF1A, ASH1L, ASNSD1, ATAD2B, ATCAY, ATF2, ATF6B, ATF7, ATL2, ATOSB, ATP10A, ATP11C, ATP2B2, ATP5MF-PTCD1, ATP6V1A, ATP9B, ATXN1, ATXN3, ATXN7, AUTS2, AZI2, B3GALT2, B3GLCT, B3GNT5, B3GNT9, B4GALT6, B4GAT1, BAZ1A, BBS10, BBS9, BBX, BCAT1, BCL2, BCL6, BCL9L, BDNF, BECN1, BEND6, BEST3, BHMT2, BICC1, BICD1, BLCAP, BLTP1, BMAL1, BMP2K, BMP3, BMPR1B, BMPR2, BOD1L1, BOLL, BPNT2, BPTF, BPY2, BPY2B, BPY2C, BRD1, BRD10, BRINP3, BRIX1, BRWD3, BTBD10, BTG3, C10orf88, C11orf87, C1GALT1, C21orf91, C2CD2, C2CD2L, C2CD3, C2CD4A, C5orf24, C8orf33, C8orf44-SGK3, C9orf152, CA10, CA8, CABP4, CABP7, CACNA1E, CACNB4, CADM1, CADM2, CALCA, CAMSAP1, CAMSAP2, CAMTA1, CAP1, CAPS2, CAPZA1, CASK, CAV2, CCAR1, CCDC125, CCDC126, CCDC141, CCDC142, CCDC152, CCDC50, CCDC6, CCDC73, CCDC82, CCDC88A, CCL5, CCNE2, CCNG1, CD274, CD2AP, CD40LG, CDC14A, CDC14B, CDC27, CDC50A, CDC73, CDCP1, CDH11, CDH2, CDH20, CDK19, CDK5R1, CDKL5, CDKN1B, CDON, CDR2, CDY1, CDY1B, CDYL2, CEACAM5, CEBPB, CELF2, CELF4, CELSR1, CEMIP, CEP120, CEP126, CEP135, CEP170, CEP41, CEP83, CERS2, CETN3, CFL2, CFLAR, CFTR, CGGBP1, CH25H, CHIC1, CHN1, CHST3, CHSY1, CHSY3, CILK1, CISH, CLCF1, CLDND1, CLEC3A, CLVS2, CMTM4, CNEP1R1, CNGB1, CNKSR2, CNOT6L, CNPY2, CNTN1, CNTN3, CNTN4, COBLL1, COL19A1, COL22A1, COL5A2, COLEC12, COPS8, CORIN, CORO2A, CPA3, CPEB1, CPEB2, CPEB3, CPEB4, CPNE4, CPPED1, CPSF6, CRACD, CREB1, CREB5, CREBZF, CRIM1, CRISPLD1, CRY1, CSDE1, CSF2, CSGALNACT1, CSGALNACT2, CSRNP1, CSRNP3, CST11, CTAGE1, CTBP2, CTLA4, CTNNA3, CTSB, CTTNBP2, CTXN3, CUL5, CUX1, CXCL1, CXCL2, CXCL8, CXCR4, CXXC4, CYP20A1, CYSLTR1, DAAM1, DAAM2, DAPP1, DBR1, DBT, DCAF10, DCAF11, DCAF5, DCBLD2, DCDC2, DCLK1, DCTN6, DCUN1D1, DCUN1D5, DDHD2, DDX3X, DDX51, DEK, DENND1B, DENND2A, DENND4A, DENND4C, DFFA, DGKE, DGKG, DGKH, DGKI, DHTKD1, DICER1, DIP2B, DIPK2A, DLG1, DLG2, DLG4, DLST, DLX1, DMXL1, DNAAF10, DNAAF5, DNAAF9, DNAJB14, DNAJC18, DNAJC22, DNAJC6, DNMT1, DNMT3A, DNPEP, DOCK3, DPP10, DPPA4, DPY19L3, DRD1, DSG2, DTD1, DTWD2, DUSP1, DUSP10, DUSP8, DUT, DYDC2, DYNLL2, DYNLT3, E2F7, E2F8, EBF1, EBF2, ECT2L, EDEM1, EDEM3, EDIL3, EFCAB3, EHBP1, EHD2, EHD4, EIF2AK1, EIF2AK3, EIF4G3, EIF5A2, ELAVL2, ELAVL3, ELAVL4, ELK1, ELK4, ELL2, ELMOD2, ELOC, ELOVL4, EN1, EN2, ENC1, ENO2, ENSA, ENY2, EP300, EPAS1, EPCIP, EPHA2, EPHA3, EPHA5, EPHA7, EPM2AIP1, ERC1, ERCC6L2, ERF, ERICH3, ERLEC1, ERO1A, ETNK1, EVI5, EVX1, EXOC5, EXOC7, EXOSC8, EYS, F2RL1, F2RL3, F7, FAF2, FAM107B, FAM168B, FAM169A, FAM184B, FAM199X, FAM20B, FAM227A, FAM229A, FAM237A, FAM241A, FAM76A, FAM89A, FAT3, FAT4, FBLIM1, FBN1, FBXL20, FBXO11, FBXO22, FBXO28, FBXO3, FBXO33, FBXO45, FCAR, FCGR2B, FCHSD2, FER, FGD6, FGF2, FGF21, FGF23, FGF5, FGF7, FGF9, FGFR2, FGL2, FKBP14, FMR1, FNDC3A, FNDC3B, FNIP1, FNIP2, FOS, FOXD1, FOXF1, FOXJ2, FOXJ3, FOXN2, FOXN4, FREM2, FRS2, FRS3, FSD1L, FST, FUT9, G3BP2, GABPB1, GABPB2, GABRA1, GABRB2, GABRG2, GADD45A, GAN, GARIN1A, GARRE1, GATA3, GATAD1, GBX2, GCNT2, GDF11, GDNF, GEM, GID4, GIGYF2, GINS4, GJA3, GK5, GLCCI1, GLI2, GLS, GNAI1, GNE, GNRHR, GOLGA3, GOT2, GPAM, GPATCH2, GPATCH2L, GPCPD1, GPD2, GPM6A, GPN3, GPR155, GPR158, GPR174, GPR176, GPR180, GPR22, GPR82, GRAMD1B, GRHL1, GRIA2, GRIA4, GRIK2, GRPEL2, GSK3B, GTF2A1, GTF2H3, GTF2H5, GTF3C3, GUCY1A2, GXYLT1, HCN1, HDAC1, HDAC2, HDIP1, HEATR5A, HECTD2, HECTD4, HECW1, HERC1, HERC3, HEY2, HIBADH, HIC2, HIF1A, HIPK1, HIPK2, HIPK3, HIVEP1, HK2, HNRNPLL, HNRNPUL2, HOMER1, HOOK2, HOOK3, HOXB2, HOXB5, HSBP1, HSF2, HSPA4, HTR1F, HTR2C, HTRA2, ICA1L, ID2, IER3, IFIT5, IFNA16, IFNA21, IFNA4, IFNA8, IFNW1, IFT22, IGF1, IGF2BP2, IGFBP3, IGFBP4, IGFBP7, IGSF11, IKZF3, IL10, IL10RA, IL11, IL12A, IL12B, IL15, IL1B, IL2, IL20, IL22, IL27, IL3, IMPA1, INHBB, INO80D, INPP5A, INSIG2, IP6K2, IP6K3, IPO9, IQSEC1, IRF2, IRF8, IRGQ, IRS2, ISG20L2, ISLR2, ITGA1, ITGA8, ITGAV, ITGB8, ITGBL1, ITPKB, ITSN1, IVD, JADE1, JAG1, JAZF1, JMJD1C, JPH1, KANK2, KANSL1L, KAT2B, KAT6A, KCNA7, KCNJ13, KCNJ15, KCNK2, KCNK9, KCNMA1, KCNQ4, KCNV1, KCTD16, KCTD3, KDELR2, KDM4A, KDM5C, KDM7A, KDSR, KIAA0232, KIAA0825, KIAA1549, KIF13B, KIF16B, KIF1B, KIF3A, KIF3C, KIF5B, KLF6, KLHDC1, KLHL15, KLHL23, KLHL31, KLHL8, KLHL9, KMT2A, KMT2D, KPNA4, KRAS, L2HGDH, L3MBTL3, LARP4, LARP4B, LATS1, LATS2, LCA5, LCP2, LDLR, LDLRAD4, LEF1, LEMD3, LENG8, LGALS12, LGI1, LHFPL5, LHX8, LHX9, LIF, LIN28B, LIN7A, LIN9, LOX, LOXL3, LPCAT4, LPGAT1, LPL, LRCH1, LRCH2, LRP12, LRP6, LRP8, LRRC2, LRRC4C, LRRC58, LRRC7, LRRC74B, LRRCC1, LRRN1, LRRTM2, LRRTM3, LSAMP, LSM8, LTAP1, LTN1, LUC7L3, LURAP1L, LYPD6, LYPLA1, LYSMD1, LZTS3, M6PR, MACIR, MAFF, MAFK, MAGI2, MAMDC2, MANBA, MAP1A, MAP1B, MAP2, MAP2K1, MAP3K2, MAP3K20, MAP3K7, MAP4K3, MAP9, MAPK6, MAPK7, MAPKBP1, MARCHF7, MARVELD3, MAST3, MASTL, MBLAC2, MBNL1, MBTD1, MCF2L2, MCPH1, MCTP1, MCTS1, MDGA2, MDM4, MEAF6, MECP2, MED12L, MED13, MEF2C, MEF2D, MEIOC, MESP1, METTL6, MEX3A, MEX3B, MFAP2, MGAT4A, MIA2, MIB1, MIDEAS, MINDY2, MIPOL1, MITF, MKRN1, MLLT3, MMADHC, MMP14, MMP16, MMS22L, MON2, MORF4L2, MORN4, MOSMO, MPRIP, MSI2, MTCL2, MTDH, MTHFD2, MTRF1, MTSS1, MTX3, MXI1, MYBL1, MYCBP2, MYCT1, MYEF2, MYLIP, MYLK, MYO1D, MYO5A, MYT1, MYT1L, NAA15, NAA25, NAA50, NABP1, NALF1, NAMPT, NANP, NBEA, NBEAL1, NCALD, NCAPG2, NCK1, NCMAP, NCOA2, NCOA7, NDFIP1, NDFIP2, NDUFA5, NECTIN3, NEDD9, NEFL, NEGR1, NEK1, NEK7, NEMP2, NEO1, NETO1, NEURL1, NEUROD4, NEUROG2, NEXMIF, NFAT5, NFATC2IP, NFIB, NFKBIA, NFYB, NHLH1, NHLRC2, NIPAL1, NIPBL, NKX2-2, NLGN1, NLGN4X, NLN, NMNAT1, NOL7, NOTCH1, NOX4, NPPC, NR1D2, NR2E1, NR2F2, NR3C2, NR4A3, NRBF2, NRF1, NRG3, NRN1, NRP2, NSD2, NT5DC1, NTF3, NTRK2, NUAK2, NUFIP2, NUP153, NUP160, NXPE3, OAT, OCLN, OCRL, OGN, OLIG3, OMG, ONECUT2, OPA1, OPA3, OPCML, ORAI2, OSBP2, OSBPL3, OSGIN2, OTUD7B, OXR1, P2RX7, P3H2, P4HA1, PABIR2, PAIP2, PAK3, PAN3, PANK2, PANK3, PAPPA, PAQR3, PARP11, PARP8, PATE1, PATZ1, PAX9, PAXBP1, PBK, PCBP2, PCDH11Y, PCDH17, PCDH7, PCDH8, PCDHGA11, PCGF3, PCLO, PCNX1, PCSK2, PDCD4, PDCL, PDE10A, PDE4D, PDE7A, PDHX, PDK1, PDLIM5, PDP2, PER1, PFDN2, PFKFB3, PGF, PGM2L1, PGM3, PHACTR2, PHACTR4, PHAX, PHC3, PHF2, PHF20L1, PHF21A, PHF3, PHIP, PHOSPHO2-KLHL23, PHTF2, PIGA, PIGX, PIK3CB, PIM1, PIP5K1B, PITPNC1, PITX2, PKIA, PKIB, PKN2, PLA2G12A, PLAG1, PLCL1, PLEKHA3, PLEKHG1, PLEKHM1, PLK2, PLOD2, PLPP3, PLSCR1, PLSCR5, PLXDC2, PM20D1, PMEPA1, PMP2, PMP22, PNISR, PNMA2, PNPLA1, PNPT1, POC1B, POGZ, POLD4, POLH, POLK, POLR1G, POLR1H, POLR3E, POU2AF1, POU2F1, POU2F2, POU4F2, PPAT, PPFIA1, PPFIA2, PPIL4, PPIP5K2, PPM1A, PPM1B, PPM1E, PPP1R12A, PPP1R2, PPP2R2A, PPP3CC, PPP4R3A, PRAG1, PRDM1, PRDM10, PRDM11, PRDM8, PREX1, PRKAA2, PRKAR1A, PRKCA, PRKCE, PRKG1, PRNP, PROS1, PROSER2, PRR11, PRR13, PRRC2C, PRRG1, PRTG, PRXL2C, PSD3, PSMB2, PSMC6, PTAR1, PTCD1, PTEN, PTF1A, PTGER3, PTGS2, PTK2, PTPDC1, PTPRB, PTPRE, PTPRK, PUM1, PUM2, PURA, PUS10, PVR, PXMP4, PYROXD1, QKI, RAB11FIP2, RAB23, RAB27B, RAB30, RAB3A, RAB3B, RAB3C, RAB6B, RAB8A, RABEP1, RABEPK, RABGAP1, RAD1, RALA, RANBP10, RANBP3L, RANBP9, RAP2C, RAPGEF4, RAPGEF6, RASEF, RASSF8, RB1CC1, RBL1, RBM12, RBM20, RBM24, RBM41, RBMS3, RBMX, RBPJ, RC3H1, RC3H2, RELL1, REST, RFC3, RFX3, RFX6, RFX7, RGL2, RGS14, RGS16, RGS20, RGS7BP, RHOQ, RHOT1, RIMKLA, RIMOC1, RIMS1, RIMS2, RLIG1, RNF11, RNF14, RNF170, RNF180, RNF19A, RNF214, RNF217, RNF6, ROCK2, ROR1, RORA, RORB, RP2, RPL7L1, RPS6KA5, RPS6KA6, RREB1, RRM2B, RSBN1, RSL1D1, RSPO3, RTKN2, RTL8B, RTN4, RUFY3, RUNDC1, RUSC2, RYBP, SALL1, SAMD4A, SAMD4B, SAMD8, SAMD9, SAMTOR, SAR1B, SASH1, SATB1, SATB2, SAV1, SCAF11, SCAF4, SCAI, SCARA3, SCML2, SCN1B, SCN3A, SCN7A, SCRN3, SCRT2, SCUBE1, SDC2, SEC24A, SEMA3A, SEMA3C, SEMA3F, SEMA5A, SEMA6A, SENP3, SENP5, SEPSECS, SEPTIN14, SERTAD2, SESN3, SETD3, SFRP2, SGCD, SGCZ, SGIP1, SGK3, SGMS1, SGPP1, SH2B3, SH3BGRL, SHANK3, SHISA9, SIGLEC10, SIKE1, SIN3B, SINHCAF, SKIL, SLAIN1, SLC12A2, SLC12A6, SLC12A7, SLC14A2, SLC16A1, SLC16A2, SLC17A6, SLC24A2, SLC25A17, SLC2A3, SLC30A1, SLC30A7, SLC31A1, SLC35A3, SLC35D3, SLC35D4, SLC36A4, SLC38A1, SLC38A2, SLC45A3, SLC4A4, SLC4A7, SLC5A7, SLC7A11, SLC9A4, SLC9A6, SLIT2, SLIT3, SLITRK1, SLITRK4, SLK, SLMAP, SLU7, SLX4IP, SMAD2, SMARCA2, SMARCA5, SMARCAD1, SMC2, SMCHD1, SMG8, SMURF2, SMYD4, SND1, SNRK, SNX1, SNX13, SNX27, SOCS2, SOCS5, SORCS1, SORCS3, SORT1, SOS1, SOS2, SOWAHC, SOX6, SOX7, SP4, SPAG9, SPATA6L, SPC25, SPDYE1, SPDYE3, SPDYE6, SPEG, SPEN, SPICE1, SPIRE1, SPN, SPOCK3, SPOPL, SPRED1, SPRED3, SPRY2, SPRY3, SPRY4, SPSB1, SPTBN4, SRGAP2B, SRRM4, SSR1, SSR3, SSX2IP, ST18, ST8SIA3, STARD13, STARD4, STAU1, STEAP2, STEEP1, STK38L, STK40, STON2, STRN3, STX12, STX16, STXBP1, SUCNR1, SULT2A1, SUMO2, SUPT7L, SUSD5, SUZ12, SVBP, SYNE2, SYNJ1, TAC1, TADA1, TAF1, TAF5L, TAGLN3, TAL1, TANK, TAPT1, TASOR, TBC1D23, TBL1XR1, TBX18, TBX4, TCERG1L, TCF12, TCF24, TCF4, TCIM, TENM1, TENM2, TET1, TFDP1, TFDP2, TFEC, THBD, THBS2, THBS4, THOC2, THSD7A, TIAM1, TIAM2, TIPARP, TLE4, TM9SF3, TMCC2, TMED4, TMED5, TMEM106B, TMEM108, TMEM138, TMEM168, TMEM169, TMEM170A, TMEM170B, TMEM178B, TMEM181, TMEM182, TMEM192, TMEM236, TMEM255A, TMEM267, TMEM33, TMEM47, TMPRSS11B, TMTC1, TMTC2, TMTC3, TNF, TNFAIP6, TNFRSF11B, TNFRSF1A, TNFRSF21, TNFRSF6B, TNFSF10, TNFSF12, TNFSF14, TNPO1, TNR, TNRC18, TNRC6B, TNRC6C, TOB1, TOMM20, TOPORS, TOX, TPBG, TPD52, TPGS2, TPK1, TPM3, TRA2A, TRAK1, TRAPPC6B, TRAPPC8, TRDN, TRIM33, TRIM65, TRIM66, TRIO, TRMT10B, TRPM7, TRPM8, TRPS1, TSC22D2, TSHZ3, TSLIG2, TSLIG3B, TSPAN12, TSPAN14, TSPAN2, TSTD3P, TTC9, TTLL7, TULP3, TULP4, TXLNB, TXNDC11, UBA6, UBE2G1, UBE2J1, UBE2K, UBE2W, UBE3A, UBLCP1, UBP1, UBQLN1, UBQLN2, UBQLN3, UBR1, UBR2, UGCG, UNC79, UNC80, UNKL, USF3, USP1, USP12, USP15, USP21, USP31, USP32, USP38, USP42, USP46, USP6, USP6NL, USP9X, USP9Y, UST, UTP14C, UTP23, UTRN, VANGL2, VCF1, VEGFA, VGLL3, VKORC1L1, VPS37A, VPS53, VPS54, VSTM2A, WNK3, WNT10A, WNT3, WNT5A, WNT5B, WNT7A, WWC2, WWTR1, XIAP, XIRP2, XKR6, XYLT1, YAE1, YIPF5, ZBTB11, ZBTB18, ZBTB20, ZBTB34, ZBTB39, ZBTB41, ZBTB8A, ZC2HC1A, ZC3H12B, ZC3H12C, ZC3H4, ZC3H6, ZCCHC9, ZDHHC15, ZDHHC2, ZDHHC21, ZDHHC6, ZEB1, ZEB2, ZFAND5, ZFHX3, ZFP14, ZFP36L2, ZFP82, ZFYVE27, ZHX1, ZIC5, ZKSCAN1, ZKSCAN7, ZMAT3, ZMYM2, ZMYND11, ZNF101, ZNF107, ZNF117, ZNF124, ZNF138, ZNF143, ZNF154, ZNF208, ZNF24, ZNF260, ZNF268, ZNF275, ZNF280B, ZNF280C, ZNF292, ZNF326, ZNF365, ZNF37A, ZNF384, ZNF385D, ZNF430, ZNF432, ZNF438, ZNF516, ZNF529, ZNF569, ZNF610, ZNF611, ZNF655, ZNF696, ZNF704, ZNF705A, ZNF706, ZNF711, ZNF721, ZNF764, ZNF793, ZNF99, ZRANB1, ZSWIM6, ZYG11B

Column: mmc5.xlsx-Sheet1-Unnamed_4
Caption: Supplementary data 5Target gene list of Reference, Delta and Omicron
Genes (170): ABCA1, ABR, ACAP2, ACSL3, ADAM23, AHR, APOOL, ARF4, ARID4B, ASB5, ASH1L, ATF7, ATP1B3, ATXN1L, BBS9, BCAT1, BEX3, BPY2, BPY2B, BPY2C, C2CD2, CADM2, CAPN2, CAPZA2, CCDC43, CDK6, CEP104, CFAP95, CFL2, CLEC3A, CMTM4, COBL, COQ10B, CPEB2, CPED1, CREBZF, CTLA4, DENND1B, DENND4A, DNMT1, DUSP6, DYDC2, DYNC1LI2, EPHA7, ERBIN, EXOSC8, FAM117B, FCHSD2, FMNL1, FNDC3B, FRS2, GABPB1, GPR174, GPR22, GRIK2, GRM8, GXYLT1, HOOK2, HSBP1, HTR1F, INO80D, INSM1, IP6K2, ITPR1, JADE1, JMJD1C, KCTD3, KIF16B, KLHL15, KMT2A, KRAS, LDLRAD3, LHFPL5, LIN7A, LRCH2, MAP4K3, MBOAT2, MGAM2, MOSMO, MRTFB, MTCL2, MYCT1, NEGR1, NEUROD6, NFAT5, NFYC, NPR3, NUFIP2, OSBPL8, PANK3, PAX9, PCDH18, PGM3, PHACTR2, PHC3, PHLDA2, PHTF2, PICALM, PIM1, PKIA, PKN2, PLAGL1, PMP2, PPM1B, PPP4R3A, PTCHD4, RFC3, RFX3, RGL2, RHOQ, RIF1, RIMOC1, RLIG1, ROBO2, RORA, RPS6KB1, RSBN1, RSU1, SAMD8, SATB2, SCAF4, SCN7A, SEMA3A, SEMA3C, SEMA5A, SGIP1, SH2B3, SLC17A6, SLC30A7, SLC9A4, SLF2, SLX4IP, SMAD7, SMARCA5, SMG8, SNAI2, SOS1, SOWAHC, SOX7, SPAG9, ST18, STEEP1, STON2, STRN, TECRL, TMEM106B, TMEM161B, TMEM170A, TMEM181, TNFRSF1A, TNFSF10, TNFSF11, TPGS2, TRIM33, TSC22D2, TTC28, TULP4, UBE2N, UBP1, USF3, VCL, VPS37A, YAE1, ZBTB11, ZC3H11D, ZEB2, ZKSCAN7, ZMYM2, ZNF705A, ZNF84

Column: mmc5.xlsx-Sheet1-Unnamed_7
Caption: Supplementary data 5Target gene list of Reference, Delta and Omicron
Genes (139): ACAP2, ADGRL2, AFDN, AHNAK, AHR, AMOTL1, ANKIB1, ANKRD34B, ANO6, ARF4, ARL8B, ASAP2, ATP6V1A, ATP9A, ATP9B, ATRN, B4GALT6, BBS9, BCAT1, BEND4, BEST3, BMP1, BPY2, BPY2B, BPY2C, CA10, CASK, CERT1, CFLAR, CLASP2, CLEC3A, CLIP1, CNOT6L, CNTN4, CST11, CYP20A1, DCLK1, DCUN1D1, DENND4A, DNAAF5, DNMT1, DOCK3, DOP1B, DYDC2, EIF1AY, ELAVL4, ENY2, EPHA5, EPHA7, FAM13B, FCHSD2, FYN, G3BP2, GNAI1, GPR174, GPR176, GPR180, GPR22, GRIA3, GSK3B, HERPUD2, IP6K2, JAG1, KLF10, KMO, KRAS, LIN7A, LRCH2, MAMDC2, MBNL3, MED13, MORF4L2, MTCL2, MTCL3, MYCT1, NEGR1, NFIA, NFIL3, NPTXR, NXPH1, OMG, PAX2, PDS5B, PMEPA1, PPIP5K2, PPM1B, PPP4R3A, PRICKLE2, PSMB5, PURB, QKI, RAD23B, RBMX, RERG, RFX3, RGL1, RLIG1, ROCK2, RSBN1, RSPO2, SCN7A, SEMA3A, SEMA3C, SEMA5A, SLC30A7, SLITRK3, SLX4IP, SMAD9, SMG8, SNX18, ST18, STEEP1, STON2, STXBP1, TIPARP, TMEM106B, TMEM108, TMEM170A, TMEM47, TPGS2, TPST1, TXLNB, UBE2A, UBE2D2, USF3, USP24, VAPB, VEZF1, WAC, ZBTB34, ZEB2, ZKSCAN7, ZNF124, ZNF207, ZNF268, ZNF275, ZNF532, ZNF705A, ZNF706
